Paper: PMC9153012
Gene lists read by software from the paper's tables and supplementary files (Rummagene). Names were converted to human gene symbols, whatever the organism studied; row order is not kept.

Column: advancesADV2021004304-suppl2.xlsx-HGAL_Inetractome-Gene_Symbol
Caption: Click here for additional data file
Genes (94): AARS1, ACO2, ACTA2, ACTG1, ADD1, ADD3, AFDN, ALDH18A1, ARHGAP25, ATP5F1A, BASP1, BMP2K, CCT2, CCT3, CCT7, CD22, CLINT1, CRKL, CS, DBNL, DDX17, DLAT, EEF1A1, EHD1, EIF4A2, ENO3, EPB41L5, EPS15, ERBIN, EVI2B, EZR, GAPDH, GCSAM, GGA3, GRHPR, H1-5, HNRNPK, HNRNPM, HNRNPU, HSP90B1, HSPA1B, HSPA1L, HSPA5, HSPA8, HSPA9, HSPD1, IMPDH2, LARS1, LONP1, MARCKSL1, MARK2, MCCC1, MS4A1, MSN, MTHFD1L, NF2, NHERF1, NSUN2, NUMB, PAG1, PCCA, PCCB, PCK2, PDHB, PHACTR4, PHGDH, PICALM, PLEKHA5, PLEKHO2, PLS3, PPFIA1, PPFIBP1, PPP1R16B, PRKDC, RFTN1, RPS3, SCRIB, SHMT2, SLC1A5, SLC3A2, SNX1, SWAP70, TCP1, TNS3, TUBA1C, TUBA4A, TUBB, TUBB2B, TUBB4B, TUFM, UBA52, WASF2, WIPF1, XRCC5
